Paper: PMC8377768
Source: Rummagene, which extracts columns of genes from supplementary tables. Genes are given as human symbols even where the study used another organism, and not in the table's order.

Column: DataSheet_1.docx-0-Gene
Caption: Biotechnology was used to capture the target region. Detailed sequencing information is provided in **Table S1**  Click here for additional data file
Genes (69): ATM, BCL2, CSF3R, CALR, CRLF2, ALK, BIRC3, IDH1, DHX30, CTLA4, CBL, CDKN1B, CD79A, FBXW7, GATA3, CREBBP, CUX1, DHX15, GART, ETV6, CTCF, TENT5C, DNMT3A, IDH2, FLT3, GATA1, BCORL1, FAT1, DKC1, ASXL1, HAX1, JAK3, DNAH2, BTK, EPOR, CECR2, BCL11B, JAK1, ARID1B, BCOR, JAK2, IKZF1, FOXO1, ETNK1, GNAS, EZH2, GFI1, BCL6, KDM5C, DIS3, DNM2, EP300, GATA2, ELANE, CEBPA, CDKN2A, CCND3, BLM, BRAF, B2M, ATRX, ABL1, CACNA1G, LRTM3, ANKRD26, DDX41, ASXL2, IL7R, ID3

Column: DataSheet_1.docx-0-Gene_1
Caption: Biotechnology was used to capture the target region. Detailed sequencing information is provided in **Table S1**  Click here for additional data file
Genes (67): SMC1A, SRSF2, SRCAP, MAP2K1, NUMB, MSH6, PHF6, PIK3R1, MYC, SETBP1, NSD2, RPL10, KIT, STAT5B, TNFAIP3, SF3B1, NOTCH1, PTEN, MACF1, SPI1, PLCG2, RUNX1, SMC3, PDGFRB, TP53, U2AF1, VEGFC, USP7, RAD21, STAG2, NRAS, TERT, NPM1, NR3C1, KRAS, PIGA, PAX5, PRKDC, SETD2, PPM1D, SRP72, KMT2D, NT5C2, KMT2A, KMT2C, SH2B3, WT1, TRIM24, PTPN11, SOS1, NF1, KDM6A, PCLO, RB1, MYD88, PDGFRA, USH2A, STAT3, ZRSR2, TNFRSF14, PRPF8, MED12, KDM6B, TPMT, MPL, PRPS1, TET2
